Source: Rummagene, which extracts columns of genes from supplementary tables. Genes are given as human symbols even where the study used another organism, and not in the table's order.

Genes (40): ROMO1 CKAP4 DUSP23 NR2C2AP EIF3I DCXR SMPD2 ATG101 SPATA6 ELOB ENO1 E2F8 MCM2 SNAPC4 IQANK1 THAP4 COA6 ST13 CCDC137 PLIN3 CACYBP CDK4 TNFAIP3 CAV2 EPHB2 H2AC12 UTP18 CLPP PCNA MCM6 FARSA HIF3A SETD1A MTA2 WT1 PIR ATP5ME H2BC12 PRDX2 RPA2
Column: Table_1.doc-0-Genename
Caption: method TFunctionalProg consists of two gene sets of the iterative functional prognostic model([set 1(n=41)] **Supplementary Table S1**  Click here for additional data file

Genes (39): SPON1 FUT6 FRRS1 YWHAE TM9SF2 CSNK1A1 IGFLR1 BTF3 ITM2B VAPA CSF1 ZNF74 PHLDB2 TPT1 CAB39 SPPL3 COPB2 APLP2 RHOA FCHO2 MYL12B RSF1 EIF1AY CDC50B MEDAG TRIM65 SEL1L RALB CRTAP RALBP1 ENDOD1 PAK1 RAB27B H2AC6 MYL12A PFDN5 TXNDC17 DSG2 OCLN
Column: Table_1.doc-1-Genename
Caption: method TFunctionalProg consists of two gene sets of the iterative functional prognostic model([set 1(n=41)] **Supplementary Table S1**  Click here for additional data file

Paper: PMC10076777
